Paper: PMC6520398 (part 1 of 3)
Gene lists read by software from the paper's tables and supplementary files (Rummagene). Names were converted to human gene symbols, whatever the organism studied; row order is not kept.

Column: 41467_2019_10148_MOESM11_ESM.xls-Fig2a-Unnamed_0; 41467_2019_10148_MOESM4_ESM.xls-gene_mutation_frequency-The_19_differentially_mutated_genes_are_marked_as_red
Caption: also available at SYNAPSE (https://www.synapse.org/) under accession number syn18403108. The source data underlying Fig. **2**  Source Data
Genes (75): ABL1, ACACB, ADAMTS20, ADGRG4, AFDN, AKAP9, ALK, AMER1, ARNT, ATR, ATRX, BIRC6, CAMKK2, CDKN2A, CLK1, CPAMD8, CSMD3, CUBN, DLC1, DNAH8, DST, ESR1, FASN, FER, FFAR2, FLNA, FMN2, FMO4, FN1, GLI1, GNAS, HERC2, INSRR, JAK1, KAT6A, KDM6A, KMT2C, KSR1, LAMA1, LRP1B, MAP3K1, MAP4K4, MAST4, MCL1, MLLT3, MYBL2, NAV3, NF1, NGFR, NUMA1, NUP133, OBSCN, PCDH15, PIK3CA, PIKFYVE, PKHD1, PRKDC, PTCH1, PTEN, PTPRT, RB1, RBPJ, RIMS2, RNF213, ROCK2, SMG1, TEK, TENM1, TNK2, TP53, TPR, TTN, UBR5, UNC13C, WNK2

Column: 41467_2019_10148_MOESM11_ESM.xls-Fig2b_c_d-Unnamed_0
Caption: also available at SYNAPSE (https://www.synapse.org/) under accession number syn18403108. The source data underlying Fig. **2**  Source Data
Genes (1622): AAK1, ABCA3, ABCC3, ABCC4, ABI1, ABL1, ABL2, ACACA, ACACB, ACKR3, ACOXL, ACSL6, ACVR1, ACVR1B, ACVR1C, ACVR2A, ACVR2B, ACVRL1, ADAM10, ADAM12, ADAM17, ADAM18, ADAM22, ADAM28, ADAM29, ADAM32, ADAMTS18, ADAMTS19, ADAMTS2, ADAMTS20, ADAMTSL3, ADARB2, ADCK1, ADCK2, ADCK5, ADGRB1, ADGRB3, ADGRG4, ADHFE1, ADK, AFDN, AFF1, AFF3, AFF4, AGAP2, AIFM1, AIFM3, AKAP12, AKAP4, AKAP6, AKAP9, AKT1, AKT2, AKT3, ALDH7A1, ALK, ALPK1, ALPK2, ALPK3, ALS2, AMER1, AMHR2, AMZ2, ANAPC5, ANGPTL4, ANKK1, APAF1, APBB1IP, APC, AR, ARAF, ARFGEF1, ARHGAP26, ARHGAP29, ARHGDIB, ARHGEF10, ARHGEF12, ARHGEF7, ARID1A, ARNT, ASH2L, ASPH, ASPSCR1, ASTN1, ATF1, ATF2, ATIC, ATM, ATP10A, ATP11A, ATP13A5, ATP8B1, ATR, ATRX, AURKA, AURKB, AURKC, AXIN1, AXIN2, AXL, B3GALT6, BAD, BAG4, BAG6, BAK1, BAP1, BAX, BBC3, BCAR1, BCKDK, BCL10, BCL11A, BCL11B, BCL2, BCL2A1, BCL2L1, BCL2L11, BCL2L2, BCL3, BCL6, BCL7A, BCL9, BCR, BGLAP, BICRA, BID, BIK, BIRC2, BIRC3, BIRC5, BIRC6, BLK, BLM, BLNK, BMF, BMI1, BMP2K, BMP4, BMPR1A, BMPR1B, BMPR2, BMX, BNIP3, BOK, BRAF, BRCA1, BRCA2, BRCC3, BRD2, BRD3, BRD4, BRDT, BRF2, BRIP1, BRSK1, BRSK2, BTG1, BTK, BTRC, BUB1, BUB1B, C1QTNF12, CACNA1F, CACNB2, CAD, CAMK1, CAMK1D, CAMK1G, CAMK2A, CAMK2B, CAMK2D, CAMK2G, CAMK4, CAMKK1, CAMKK2, CAMKV, CARD10, CARD11, CARD14, CARD9, CARS1, CASK, CASP1, CASP10, CASP2, CASP3, CASP4, CASP6, CASP7, CASP8, CASP9, CATSPERB, CBFA2T3, CBFB, CBL, CCDC170, CCDC50, CCDC6, CCL3, CCL4, CCL5, CCNA1, CCNA2, CCNB1, CCNB1IP1, CCND1, CCND2, CCND3, CCNE1, CCNG1, CCNT1, CCR1, CCR4, CCR5, CD160, CD40, CD40LG, CD44, CD79A, CD79B, CDC25A, CDC25C, CDC34, CDC42, CDC42BPA, CDC42BPB, CDC42BPG, CDC5L, CDC7, CDC73, CDH1, CDH11, CDH2, CDH3, CDK1, CDK10, CDK11A, CDK11B, CDK12, CDK13, CDK14, CDK15, CDK16, CDK17, CDK18, CDK19, CDK2, CDK20, CDK3, CDK4, CDK5, CDK6, CDK7, CDK8, CDK9, CDKL1, CDKL2, CDKL3, CDKL4, CDKL5, CDKN1A, CDKN1B, CDKN2A, CDKN2B, CDKN2C, CDKN2D, CDX2, CEBPA, CEP43, CERT1, CFI, CHD1, CHD5, CHD8, CHD9, CHEK1, CHEK2, CHIC2, CHL1, CHN1, CHRNA3, CHRNA5, CHRNB4, CHUK, CIC, CIITA, CILK1, CIT, CLK1, CLK2, CLK3, CLK4, CLP1, CLPTM1, CLPTM1L, CLTC, CLTCL1, CNBP, CNTN1, CNTN5, CNTN6, CNTRL, COL14A1, COL18A1, COL1A1, COL3A1, COPS5, COQ8A, COQ8B, COX6C, CPAMD8, CPNE5, CREB1, CREB3L2, CREBBP, CRKL, CRP, CRTC1, CRYBG1, CSF1R, CSF2, CSF3, CSF3R, CSK, CSMD3, CSNK1A1, CSNK1A1L, CSNK1D, CSNK1E, CSNK1G1, CSNK1G2, CSNK1G3, CSNK2A1, CSNK2A2, CSPG4, CSPP1, CTBP1, CTBP2, CTDSPL, CTLA4, CTNNA2, CTNNB1, CTSL, CTSS, CTSV, CTTN, CUBN, CXCL10, CXCL12, CXCL9, CXCR1, CXCR2, CXCR4, CYB5R4, CYCS, CYFIP1, CYLD, CYP17A1, CYP19A1, CYP1A2, CYP1B1, CYP24A1, CYP27B1, CYP2B6, CYP3A4, CYSLTR2, DAB1, DACH1, DAPK1, DAPK2, DAPK3, DAXX, DBF4, DBN1, DCLK1, DCLK2, DCLK3, DDB2, DDIT3, DDR1, DDR2, DDX1, DDX10, DDX6, DEK, DFFA, DFFB, DGKB, DGKG, DHFR, DIABLO, DICER1, DIP2C, DKK1, DLC1, DLL1, DLL4, DMPK, DNAH8, DNMT1, DNMT3B, DOCK3, DPYD, DRD2, DST, DSTYK, DTX1, DUSP6, DVL1, DYRK1A, DYRK1B, DYRK2, DYRK3, DYRK4, E2F1, ECM1, EDN1, EDNRA, EDNRB, EEF1D, EEF2K, EGF, EGFR, EHBP1, EIF2AK1, EIF2AK2, EIF2AK3, EIF2AK4, EIF2B5, EIF2S1, EIF3A, EIF3H, EIF4A1, EIF4A2, EIF4B, EIF4E, EIF4EBP1, EIF4G1, EIF5A, EIF5A2, ELAVL1, ELF4, ELK1, ELL, ELN, EML4, ENHO, EP300, EPHA1, EPHA10, EPHA2, EPHA3, EPHA4, EPHA5, EPHA6, EPHA7, EPHA8, EPHB1, EPHB2, EPHB3, EPHB4, EPHB6, EPO, EPS15, ERBB2, ERBB3, ERBB4, ERC1, ERCC2, ERCC3, ERCC4, ERCC5, ERCC6, ERG, ERLIN2, ERN1, ERN2, ESR1, ESR2, ETV1, ETV4, ETV5, ETV6, EWSR1, EXT1, EXT2, F12, F8, FADD, FANCA, FANCB, FANCC, FANCD2, FANCE, FANCF, FANCG, FANCI, FANCL, FANCM, FAS, FASLG, FASN, FASTK, FBLN5, FBN1, FBN2, FBXO43, FBXW7, FCGR2B, FCRL4, FER, FES, FEV, FFAR2, FGF1, FGF19, FGF2, FGF20, FGF4, FGFR1, FGFR2, FGFR3, FGFR4, FGR, FH, FHIT, FIP1L1, FKBP1A, FLCN, FLI1, FLNA, FLNB, FLNC, FLT1, FLT3, FLT4, FMN2, FMO4, FN1, FNBP1, FNTA, FOS, FOXE1, FOXO1, FOXO3, FOXO4, FOXP1, FRAT1, FRK, FRS2, FSCB, FSTL3, FURIN, FUS, FYN, FZD1, GAB1, GADD45A, GAK, GAS7, GATA1, GATA2, GCK, GCNT2, GH1, GHR, GLG1, GLI1, GLI2, GLI3, GLYAT, GLYATL2, GMPS, GNAQ, GNAS, GNRH1, GOLGA5, GOLPH3, GOPC, GPC3, GPHN, GPR119, GPR141, GPR183, GPR87, GRAMD1B, GRB2, GRB7, GRIA3, GRIK1, GRIN2A, GRIN2B, GRK1, GRK2, GRK3, GRK4, GRK5, GRK6, GRK7, GSDME, GSK3A, GSK3B, GTSE1, GUCY1A2, GUCY2C, GUCY2D, GUCY2F, H4C9, HAPLN1, HASPIN, HBD, HCK, HDAC1, HDAC2, HDAC3, HDAC4, HDAC6, HDAC8, HDLBP, HECW1, HEPH, HERC2, HGF, HIF1A, HIP1, HIPK1, HIPK2, HIPK3, HIPK4, HLF, HMGA1, HMGA2, HMMR, HNF1A, HNF1B, HNRNPA2B1, HNRNPH1, HORMAD1, HOXA11, HOXA13, HOXA9, HOXC11, HOXC13, HOXD10, HOXD11, HOXD13, HRAS, HRK, HSF1, HSP90AA1, HSP90AB1, HSP90B1, HSPA1A, HSPA1B, HSPA4, HSPB1, HSPB8, HUNK, ICAM1, ID1, IDH1, IDH2, IFNA2, IFNB1, IFNG, IGF1R, IGFBP5, IKBKB, IKBKE, IKBKG, IKZF1, IKZF3, IL17RD, IL1A, IL1B, IL1R1, IL1R2, IL1RAP, IL1RN, IL2, IL21R, IL2RA, IL3, IL6ST, ILK, ING1, INHBA, INPP4B, INPP5D, INSR, INSRR, IRAK1, IRAK2, IRAK3, IRAK4, IRF4, IRS1, IRS2, ISG15, ITGA10, ITGA5, ITGA7, ITGAV, ITGB1, ITGB4, ITGB6, ITGB8, ITIH6, ITK, ITPR1, ITPR2, JAG1, JAG2, JAK1, JAK2, JAK3, JARID2, JAZF1, JUN, JUNB, JUND, KALRN, KAT6A, KAT6B, KAT7, KCNH2, KCTD14, KDM5A, KDM6A, KDR, KDSR, KIAA1549, KIT, KLF6, KLK3, KLK7, KMT2A, KMT2C, KNL1, KPNA5, KRAS, KSR1, KSR2, KTN1, LAMA1, LAMP1, LASP1, LATS1, LATS2, LCK, LCP1, LDHA, LDLR, LEMD1, LETM2, LGR5, LHFPL6, LIF, LIFR, LIMK1, LIMK2, LMNA, LMNB1, LMNB2, LMO1, LMO2, LMTK1, LMTK2, LMTK3, LNX2, LPP, LRGUK, LRP1, LRP1B, LRP2, LRP6, LRRC2, LRRC7, LRRK1, LRRK2, LSP1, LTBR, LTK, LTO1, LYL1, LYN, LZTR1, MAF, MAFB, MAGEB16, MAK, MALT1, MAMDC4, MAML1, MAML2, MAML3, MAP2K1, MAP2K2, MAP2K3, MAP2K4, MAP2K5, MAP2K6, MAP2K7, MAP3K1, MAP3K10, MAP3K11, MAP3K12, MAP3K13, MAP3K14, MAP3K19, MAP3K2, MAP3K3, MAP3K4, MAP3K5, MAP3K6, MAP3K7, MAP3K8, MAP3K9, MAP4K1, MAP4K2, MAP4K3, MAP4K4, MAP4K5, MAPK1, MAPK10, MAPK11, MAPK12, MAPK13, MAPK14, MAPK15, MAPK3, MAPK4, MAPK6, MAPK7, MAPK8, MAPK8IP2, MAPK9, MAPKAPK2, MAPKAPK3, MAPKAPK5, MAPKBP1, MARK1, MARK2, MARK3, MARK4, MAST1, MAST2, MAST3, MAST4, MASTL, MATK, MAX, MBIP, MCF2, MCL1, MCM3AP, MCM4, MDM2, MDM4, MECOM, MED13L, MEF2A, MELK, MEN1, MERTK, MET, MFSD2A, MGA, MIEN1, MIF, MINK1, MITF, MKNK1, MKNK2, MKRN3, MLF1, MLH1, MLKL, MLLT1, MLLT10, MLLT11, MLLT3, MLLT6, MMP1, MMP2, MMP20, MMP8, MMP9, MN1, MNX1, MOK, MOS, MPL, MPPED2, MRE11, MRTFA, MSH2, MSH3, MSH5, MSH6, MSI2, MSMB, MSN, MST1R, MTCL1, MTCP1, MTMR11, MTOR, MTUS2, MUC1, MUSK, MUTYH, MYB, MYBL2, MYC, MYCL, MYCN, MYD88, MYH1, MYH10, MYH11, MYH9, MYLK, MYLK2, MYLK3, MYLK4, MYO18B, MYO3A, MYO3B, MYT1, N4BP2, NACA, NAV3, NBN, NCAM1, NCAPD3, NCKIPSD, NCOA1, NCOA2, NCOA3, NCOA4, NEDD8, NEDD9, NEK1, NEK10, NEK11, NEK2, NEK3, NEK4, NEK5, NEK6, NEK7, NEK8, NEK9, NEXMIF, NF1, NF2, NFATC1, NFIA, NFKB1, NFKB2, NFKBIA, NGF, NGFR, NIN, NIPBL, NKD2, NKX2-1, NLK, NLRP1, NLRP10, NLRP3, NLRP6, NONO, NOS2, NOS3, NOTCH1, NOTCH2, NOTCH3, NOTCH4, NOVA1, NPAP1, NPAT, NPM1, NPR1, NPR2, NPRL2, NR1H2, NR1H3, NR2F1, NR3C1, NR4A3, NRAS, NRBP1, NRBP2, NRK, NSD1, NSD2, NSD3, NTRK1, NTRK2, NTRK3, NTSR1, NUAK1, NUAK2, NUDT10, NUDT11, NUMA1, NUP133, NUP153, NUP210, NUP214, NUP98, NUTM1, NYNRIN, OBSCN, OLFM4, OLIG2, OMD, OMG, OR2L13, ORMDL3, OSR1, OXSR1, P2RX7, P4HB, PAFAH1B2, PAK1, PAK2, PAK3, PAK4, PAK5, PAK6, PALB2, PAPPA, PARP1, PARP9, PASK, PATZ1, PAWR, PAX3, PAX5, PAX7, PAX8, PAXIP1, PBK, PBX1, PCDH15, PCM1, PCNA, PCP4L1, PCSK7, PDCD1, PDCD11, PDE4DIP, PDGFA, PDGFB, PDGFRA, PDGFRB, PDIK1L, PDK1, PDK2, PDK3, PDK4, PDPK1, PDZRN4, PER1, PEX5L, PGAP3, PGGT1B, PGR, PHF3, PHIP, PHKG1, PHKG2, PHOX2B, PI4K2A, PI4K2B, PI4KA, PI4KB, PICALM, PIGU, PIK3C2A, PIK3C2B, PIK3C2G, PIK3C3, PIK3CA, PIK3CB, PIK3CD, PIK3CG, PIK3R1, PIK3R2, PIK3R4, PIKFYVE, PIM1, PIM2, PIM3, PINK1, PIP4K2A, PIP4K2B, PIP4K2C, PIP5K1A, PIP5K1B, PIP5K1C, PIP5KL1, PKDCC, PKHD1, PKMYT1, PKN1, PKN2, PKN3, PLAG1, PLAT, PLCB2, PLCG1, PLCG2, PLD1, PLEKHA5, PLK1, PLK2, PLK3, PLK4, PLPP5, PMAIP1, PML, PMS1, PMS2, PNCK, PNMT, PORCN, POU2AF1, POU5F1, POU5F1B, PPARA, PPARD, PPARG, PPARGC1A, PPM1E, PPP1R3A, PPP2CA, PPP3CA, PPP3CB, PPP3CC, PPP3R1, PPP3R2, PRAME, PRCC, PRDM16, PREX2, PRKAA1, PRKAA2, PRKACA, PRKACB, PRKACG, PRKAR1A, PRKAR1B, PRKCA, PRKCB, PRKCD, PRKCE, PRKCG, PRKCH, PRKCI, PRKCQ, PRKCZ, PRKD1, PRKD2, PRKD3, PRKDC, PRKG1, PRKG2, PRKX, PRP4K, PRRX1, PSEN1, PSEN2, PSENEN, PSIP1, PSKH1, PSKH2, PSMA4, PTCH1, PTCH2, PTEN, PTGS2, PTK2, PTK2B, PTK6, PTK7, PTPN1, PTPN11, PTPN22, PTPRC, PTPRD, PTPRT, PTPRU, PTTG1, PXDN, PXK, PXN, RAB15, RABEP1, RAC1, RAD21, RAD50, RAD51, RAD51B, RAF1, RAG1, RALA, RALB, RALBP1, RALGDS, RANBP17, RANBP9, RAP1GDS1, RAPGEF2, RARA, RARB, RARG, RASA1, RASA3, RASGRF1, RASGRF2, RB1, RBBP8, RBL1, RBL2, RBM15, RBPJ, RCBTB2, RECQL4, REL, RELA, REM1, RET, RFC4, RGL1, RGL2, RGL3, RGL4, RGS22, RHEB, RHOA, RHOH, RHPN2, RICTOR, RIF1, RIMS2, RIOK1, RIOK2, RIOK3, RIPK1, RIPK2, RIPK3, RIPK4, RNASEL, RNF130, RNF213, ROBO1, ROBO2, ROCK1, ROCK2, ROR1, ROR2, ROS1, RPGRIP1, RPL22, RPN1, RPS6, RPS6KA1, RPS6KA2, RPS6KA3, RPS6KA4, RPS6KA5, RPS6KA6, RPS6KB1, RPS6KB2, RPS6KC1, RPS6KL1, RPTOR, RRM2, RUNX1, RUNX1T1, RUNX2, RXRA, RYK, SACS, SBDS, SBK1, SBK2, SCARA5, SCD, SCD5, SCRIB, SCYL1, SCYL2, SCYL3, SDHB, SDHC, SDHD, SEMA3B, SEMA5B, SERPINA12, SERPINB1, SERPINB4, SET, SETDB1, SFPQ, SGK1, SGK2, SGK3, SH3GL1, SHC1, SHH, SHISAL2A, SIK1, SIK2, SIK3, SIRAL2, SIRT1, SIX4, SKIL, SKP2, SLC14A1, SLC22A15, SLC22A3, SLC29A1, SLC45A3, SLC60A1, SLC6A8, SLCO4A1, SLK, SMAD2, SMAD3, SMAD4, SMAD7, SMARCA4, SMARCB1, SMC2, SMG1, SMO, SMURF1, SMURF2, SNRK, SNX19, SOCS1, SOCS3, SORL1, SOS1, SOST, SOX10, SOX11, SOX2, SP1, SP110, SP140, SPEG, SPEN, SPP1, SPRY2, SPTAN1, SRC, SRF, SRMS, SRPK1, SRPK2, SRPK3, SRSF3, SS18, SS18L1, SSU72, SSX1, SSX2, SSX4, STAC2, STAG3, STAR, STARD3, STAT1, STAT3, STAT5A, STAT5B, STAT6, STIL, STK10, STK11, STK16, STK17A, STK17B, STK24, STK25, STK3, STK31, STK32A, STK32B, STK32C, STK33, STK35, STK36, STK38, STK38L, STK39, STK4, STK40, STKLD1, STRADA, STRADB, STRN4, STYK1, SUFU, SULF1, SULF2, SUZ12, SYK, TAB1, TAB2, TACC3, TAF1, TAF15, TAF1L, TAL1, TAL2, TAOK1, TAOK2, TAOK3, TBK1, TBX18, TBX22, TCEA1, TCERG1L, TCF12, TCF21, TCF3, TCL1A, TEC, TEK, TENM1, TERT, TESK1, TESK2, TET1, TET2, TEX14, TFDP1, TFE3, TFEB, TFG, TFPT, TFR2, TFRC, TG, TGFB1, TGFB2, TGFB3, TGFBR1, TGFBR2, TGS1, THBS3, THRAP3, THRSP, TIAM1, TIE1, TIMP3, TLE1, TLK1, TLK2, TLN1, TLR3, TLR4, TLR7, TLR9, TLX1, TLX3, TMEM123, TMEM200A, TMEM74, TMPO, TMPRSS2, TNF, TNFAIP3, TNFRSF10B, TNFRSF11B, TNFRSF12A, TNFRSF13B, TNFRSF13C, TNFRSF17, TNFRSF18, TNFRSF1A, TNFRSF1B, TNFRSF4, TNFRSF8, TNFRSF9, TNFSF10, TNFSF11, TNIK, TNK1, TNK2, TNKS2, TNN, TNNI3K, TNRC6B, TOP1, TOP2A, TOP2B, TOPBP1, TOX, TOX3, TP53, TP53BP1, TP53RK, TP63, TP73, TPH1, TPM3, TPM4, TPO, TPPP, TPR, TRADD, TRAF2, TRAF6, TRIB1, TRIB2, TRIB3, TRIM24, TRIM28, TRIM33, TRIM36, TRIM37, TRIM42, TRIM67, TRIO, TRIP11, TRIP13, TRPM6, TRPM7, TRPM8, TRPS1, TRRAP, TSC1, TSC2, TSHR, TSSK1B, TSSK2, TSSK3, TSSK4, TSSK6, TTBK1, TTBK2, TTK, TTL, TTN, TUFT1, TUSC2, TWF1, TWF2, TXK, TYK2, TYRO3, UBE2O, UBE3B, UBR5, UHMK1, ULK1, ULK2, ULK3, ULK4, UNC13C, UNC79, URB2, USP6, VAV1, VCPIP1, VDAC1, VDR, VEGFA, VEGFC, VEGFD, VHL, VPS13B, VRK1, VRK2, VRK3, WAS, WBP4, WDHD1, WEE1, WEE2, WHR1, WIF1, WLS, WNK1, WNK2, WNK3, WNK4, WNT1, WRN, WT1, XIAP, XPA, XPC, XPO4, XPO5, YAP1, YES1, YWHAH, YWHAQ, ZAP70, ZBTB16, ZFP69B, ZFYVE9, ZMYM2, ZMYND10, ZNF217, ZNF331, ZNF384, ZNF423, ZNF497, ZNF521, ZNF608, ZNF668

Column: 41467_2019_10148_MOESM11_ESM.xls-Fig_4a-This_table_is_for_the_upper-left_sub-panel; 41467_2019_10148_MOESM11_ESM.xls-FigS11b-row_names
Caption: also available at SYNAPSE (https://www.synapse.org/) under accession number syn18403108. The source data underlying Fig. **2**  Source Data
Genes (929): ABCA3, ABCC3, ABLIM1, ABLIM3, ACSL5, ACTA2, ADAM19, ADAM8, ADAMTS1, ADGRE5, ADGRG1, ADGRG6, ADGRL2, ADIRF, ADM, ADORA2B, AFAP1, AGRN, AHNAK, AHNAK2, AHR, AIF1L, AJUBA, AK4, AKAP12, AKR1B1, AKR1C3, AKT3, ALCAM, ALDH1A3, ALDH2, ALDH3B1, ALDH7A1, ALDOC, ALS2CL, AMIGO2, AMOTL1, AMOTL2, ANKRD1, ANO9, ANTXR1, ANTXR2, ANXA1, ANXA3, ANXA6, AP1M2, APLP1, APOBEC3B, APOBEC3C, APOBEC3G, APOE, APOL1, AQP3, ARHGAP29, ARHGAP4, ARHGAP45, ARHGDIB, ARHGEF16, ARHGEF35, ARHGEF40, ARHGEF5, ARL4C, ARL4D, ARRB1, ARSJ, ASPH, ASPHD1, ASS1, ATP1B1, ATP2A3, ATP2B4, ATP8B1, ATP8B2, ATP9A, AVPI1, AXL, B4GALNT4, BACE2, BAIAP2L1, BAMBI, BASP1, BCAM, BCAR3, BCAT1, BEX2, BEX3, BEX4, BHLHE40, BHLHE41, BIK, BIN1, BIRC3, BMERB1, BNIP3, BOK, BST2, BTG2, C12orf75, C1QL1, C1R, C8orf88, CADM1, CADM4, CALD1, CAMK1, CAMK2N1, CAP2, CAPG, CAPN2, CARD10, CARD16, CASP4, CAV1, CAV2, CAVIN1, CAVIN3, CBR3, CBS, CBX2, CCDC69, CCDC80, CCDC9B, CCN1, CCN2, CCND1, CD109, CD276, CD44, CD55, CD68, CD74, CD82, CD9, CDC42BPG, CDC42EP1, CDC42EP3, CDCP1, CDH1, CDH2, CDKN1A, CDKN2A, CDKN2B, CDKN2C, CDS1, CEBPA, CELSR1, CEMIP2, CENPV, CERCAM, CGN, CHAC1, CHMP4C, CHST11, CHST15, CHST3, CKB, CLCF1, CLDN1, CLDN4, CLDN7, CLEC11A, CLIP4, CLU, CMBL, CMTM3, CMTM7, CNN3, CNTNAP1, COCH, COL12A1, COL18A1, COL1A1, COL4A1, COL4A2, COL4A5, COL6A1, COL6A2, COL7A1, COPZ2, CORO1A, CORO2A, COTL1, CPE, CPNE7, CPVL, CRABP2, CRACR2B, CRIM1, CRIP2, CRMP1, CRYBG1, CSF1, CSRP2, CTHRC1, CTSF, CTSH, CTSL, CTSS, CTSV, CTSZ, CXADR, CXCL1, CXCL16, CXCL8, CXXC5, CYB561, CYBA, CYBRD1, CYFIP2, CYP1B1, CYP2S1, DAB2, DAPK1, DBNDD1, DCBLD2, DDAH1, DDR1, DEF6, DEPTOR, DHRS2, DHRS3, DKK1, DKK3, DLC1, DMKN, DNAJA4, DNAJC15, DNM1, DOCK10, DPYSL2, DPYSL3, DRAM1, DSC2, DSE, DSG2, DSP, DUSP1, DUSP23, DUSP4, DUSP5, DUSP6, DZIP1, ECM1, EDN1, EEF1A2, EFEMP1, EFEMP2, EFNA1, EFNB1, EFNB2, EGFL7, EGFR, EGR1, EHD2, ELF3, ELL2, ELMO3, EMB, EMP1, EMP2, EMP3, ENAH, ENC1, ENG, ENO2, EPAS1, EPB41L2, EPCAM, EPDR1, EPHA2, EPHB2, EPHB4, EPS8, EPS8L1, EPS8L2, ERAP2, ERBB2, ERBB3, ERRFI1, ETS1, ETS2, ETV4, EVA1A, EVA1B, EVPL, EXT1, F2R, F2RL1, F3, FABP5, FADS2, FAM107B, FAM114A1, FAM171A1, FAM20C, FAM43A, FAS, FAT1, FBLIM1, FBLN1, FBXO2, FBXO32, FCGRT, FERMT1, FERMT2, FGFR1, FGFR3, FGFR4, FGFRL1, FHL1, FHL2, FJX1, FKBP10, FKBP9, FMNL1, FN1, FOS, FOSB, FOSL1, FOSL2, FRMD6, FSCN1, FSD1, FSTL1, FSTL3, FUCA2, FXYD5, FYN, FZD2, FZD6, FZD7, GABARAPL1, GADD45B, GALNT12, GALNT3, GALNT6, GAMT, GAS6, GATA2, GBP1, GBP3, GCHFR, GDF15, GGT1, GJA1, GLB1L2, GLIPR1, GLRX, GLUL, GMPR, GNAI1, GNB4, GNG11, GNG12, GPAT3, GPC1, GPC4, GPR176, GPRC5A, GPRC5B, GPRC5C, GPSM3, GPX3, GPX8, GRB10, GRB7, GSDME, GSN, GSTA4, GSTM3, GSTP1, H1-0, H2AC25, H2AC6, H2AJ, HAS3, HBEGF, HDGFL3, HEG1, HENMT1, HES1, HES6, HID1, HLA-DMA, HLA-F, HMGA2, HMGN5, HMOX1, HOOK1, HOXA10, HOXB6, HOXB7, HOXB9, HOXC10, HPDL, HSD3B7, HSPA2, HSPG2, HTATIP2, HTRA1, ICA1, ICAM1, ID1, ID2, ID3, ID4, IER3, IFI16, IFI27L2, IFI44, IFI6, IFIT1, IFIT2, IFIT3, IFITM1, IFITM2, IFITM3, IGF2BP2, IGFBP2, IGFBP3, IGFBP4, IGFBP6, IGFBP7, IGSF3, IL13RA1, IL18, IL1R1, IL32, INAVA, IRX3, ISG15, ISYNA1, ITGA2, ITGA3, ITGA5, ITGA6, ITGB4, ITGB5, ITGB8, JAG1, JAG2, JUP, KCNAB2, KCNK1, KCNN4, KCNS3, KDELR3, KIAA0040, KIFC3, KIRREL1, KITLG, KLF4, KLF5, KRT18, KRT19, KRT7, KRT8, KRT80, L1CAM, LAMA3, LAMA5, LAMB1, LAMB2, LAMB3, LAMC2, LAPTM4B, LARP6, LBH, LCP1, LDOC1, LFNG, LGALS1, LGALS3, LGALS3BP, LGR4, LHFPL6, LIF, LIMCH1, LIMD2, LLGL2, LMCD1, LMO7, LOXL1, LOXL2, LOXL3, LPAR1, LPCAT2, LPXN, LRATD2, LRP1, LRP3, LRRC61, LSR, LTBP1, LTBP2, LTBP3, LTBR, LURAP1L, LXN, LYN, MACROH2A2, MAGED4B, MAGEH1, MAL2, MALL, MAN1A1, MANSC1, MAP1B, MAP7, MAPK13, MATN2, MCAM, MDFI, MDFIC, MDK, ME1, MEGF6, MELTF, MEST, MET, METRNL, MFGE8, MGLL, MGST1, MGST2, MICA, MICAL2, MICB, MLPH, MMP14, MMP15, MPP1, MRC2, MSN, MT1E, MT1F, MT2A, MUC1, MVP, MX1, MXRA7, MXRA8, MYADM, MYEF2, MYEOV, MYH10, MYH14, MYL9, MYLK, MYO10, MYO1B, MYO1D, MYO1E, MYO5B, MYO5C, MYOF, MYRF, NAPRT, NAV2, NCEH1, NCS1, NDRG1, NECTIN1, NECTIN2, NES, NEXN, NFE2L3, NFIX, NFKBIZ, NHERF2, NHSL3, NIBAN1, NIBAN2, NID1, NMI, NMU, NOTCH3, NPAS2, NPDC1, NQO1, NR2F1, NR2F2, NREP, NRP1, NRP2, NRSN2, NT5E, NTN4, NUP210, NUPR1, NXN, OAS1, OAS3, OCIAD2, OSMR, P3H2, P3H3, P4HA2, PALLD, PAM, PAPSS2, PARVA, PBX1, PCDH1, PCDHGC3, PCOLCE, PDGFA, PDGFB, PDGFC, PDLIM1, PEG10, PERP, PFN2, PHGDH, PHLDA1, PHLDA2, PHLDA3, PHLDB2, PIK3CD, PIR, PITX1, PKDCC, PKP2, PKP3, PLA2G4A, PLAAT3, PLAAT4, PLAT, PLAU, PLAUR, PLCB4, PLCD3, PLCG2, PLEK2, PLEKHA6, PLEKHO1, PLIN2, PLK2, PLLP, PLOD2, PLPP2, PLPP3, PLS1, PLS3, PLTP, PLXND1, PMAIP1, PMEPA1, PMP22, PODXL, PODXL2, POGLUT3, PON2, POPDC3, PPARG, PPIC, PPL, PPP1R13L, PRAF2, PRAME, PREX1, PRKCA, PROCR, PROS1, PRSS12, PRSS23, PRTFDC1, PRXL2A, PSMB10, PSMB8, PSMB9, PTGES, PTGFRN, PTGR1, PTK2B, PTK7, PTP4A3, PTPN13, PTPN6, PTPRCAP, PTPRF, PTPRK, PTPRM, PTPRS, PTPRU, PXDC1, PXDN, PYCARD, PYGL, QPRT, RAB20, RAB31, RAB32, RAB34, RAB38, RAC2, RAI14, RASA3, RBM47, RCN3, RFLNB, RFTN1, RGS16, RGS2, RHBDF1, RHOB, RHOBTB3, RHOD, RHOF, RHOV, RHPN2, RIN2, RIPK4, RND3, ROBO1, RPL39L, RRAS, RTL8B, RTL8C, RUNX3, S100A10, S100A13, S100A16, S100A2, S100A4, SACK1H, SAMD9, SCARA3, SCRN1, SDC1, SDC2, SDC3, SDC4, SEL1L3, SELENBP1, SELENOM, SEMA3A, SEMA3B, SEMA3C, SEMA3F, SEMA6B, SEMA7A, SEPTIN10, SEPTIN5, SEPTIN6, SERINC2, SERPINB1, SERPINB6, SERPINE1, SERPINE2, SERPINH1, SEZ6L2, SFN, SGCB, SGCE, SGK1, SH2B3, SH2D3A, SH2D4A, SH3BGRL, SH3BGRL2, SH3BP4, SHTN1, SIK1, SIRPA, SLC12A7, SLC16A2, SLC16A3, SLC16A5, SLC1A4, SLC27A2, SLC29A2, SLC2A3, SLC43A1, SLC43A3, SLC6A8, SLC7A11, SLCO4A1, SLFN11, SLFN5, SLPI, SMARCA1, SMO, SMOX, SNAI2, SNTB1, SNX10, SNX7, SOCS3, SORL1, SOX4, SOX9, SPARC, SPART, SPATS2L, SPHK1, SPINT1, SPINT2, SPP1, SPRY2, SPRY4, SPTBN2, SQOR, SRGN, SSH3, ST14, ST3GAL1, ST6GAL1, STAP2, STARD10, STAT6, STC2, STEAP1, STEAP3, STING1, STK26, STMN3, STOM, STXBP2, SULF2, SULT1A1, SV2A, SYDE1, SYK, SYTL1, TAGLN, TBC1D2, TBX3, TCEAL3, TCEAL9, TCF4, TCIRG1, TEAD1, TEAD2, TENM3, TES, TFAP2A, TFAP2C, TFPI, TFPI2, TGFA, TGFB1, TGFB1I1, TGFB2, TGFBI, TGFBR2, TGM2, THBS1, TIMP1, TIMP2, TIMP3, TINAGL1, TJP1, TLE2, TM4SF1, TMBIM1, TMC6, TMEM132A, TMEM158, TMEM184A, TMEM45A, TMEM54, TMEM98, TMT1A, TNC, TNFAIP2, TNFAIP3, TNFRSF10A, TNFRSF10D, TNFRSF12A, TNFRSF14, TNFRSF21, TNFSF10, TNFSF9, TNNT1, TNS3, TOR4A, TPBG, TPD52, TPD52L1, TPM1, TPM2, TRIB2, TRIM2, TRIM22, TRIM47, TRIP6, TRNP1, TSC22D3, TSPAN1, TSPAN13, TSPAN15, TSPAN33, TSPAN4, TSPAN5, TSPAN6, TSTD1, TUBA4A, TUBB2B, TUBB6, TUFT1, TUSC3, TYMP, UACA, UBA7, UBASH3B, UBE2L6, UCHL1, UCP2, UGT8, ULBP2, UNC13D, UPP1, VAMP5, VAMP8, VASN, VIM, VSIR, VWA1, WIPF1, WLS, WNT7B, WWC1, WWC2, WWTR1, YAP1, ZNF185, ZNF503, ZNF703

Column: 41467_2019_10148_MOESM11_ESM.xls-Fig4c-row_names
Caption: also available at SYNAPSE (https://www.synapse.org/) under accession number syn18403108. The source data underlying Fig. **2**  Source Data
Genes (25): BIRC6, CAMKK2, CLK1, CPAMD8, FER, FMN2, FN1, GRK2, HERC2, IKBKB, IRS1, LAMA1, MAP3K13, MERTK, MYBL2, NLRP1, NOTCH2, NSD1, OBSCN, PDE4DIP, PIK3CA, SMG1, TP53, TTN, YAP1
